Paper: PMC5706090
Source: Rummagene, which extracts columns of genes from supplementary tables. Genes are given as human symbols even where the study used another organism, and not in the table's order.

Column: thnov07p4658.nxml--Genes
Caption: are GPD2 and LPL, which are responsible for cell metabolism, and IGFBP5, IGFBP7 and MAP2K**3**  List of down-regulated genes in NCI-H23 cells cultured on non-crosslinked (fluidic) P(CL-co-DLLA) substrate compared to the crosslinked (non-fluidic) P(CL-co-DLLA) substrateCASP7CCND3E2F transcription factor 4, p107/p130 bindingDDIT3Growth arrest and DNA-damage-inducible, gammaSLC2A1
Genes (6): GPD2 LPL IGFBP7 MAP2K3 GAPDH IGFBP5
